Source: Rummagene, which extracts columns of genes from supplementary tables. Genes are given as human symbols even where the study used another organism, and not in the table's order.

Genes (10): CACNB3 DDX23 HINT2 NPR2 PPP2CA PTGDR SKP1 SPAG8 TCF7 TMEM8B
Column: 1471-2156-13-10.nxml--Gene
Caption: area in both species and published bovine genes and QTLs is presented in table **2**  Bovine genes and published QTLs in regions showing evidence of selection in Zel vs Lori Bakhtiari data setNPR2SPAG8HINT2TMEM8B---CACNB3DDX23PPP2CASKP1TCF7----PTGDR

Paper: PMC3351017
